Paper: PMC5176324 (part 2 of 2)
Source: Rummagene, which extracts columns of genes from supplementary tables. Genes are given as human symbols even where the study used another organism, and not in the table's order.

Column: ppat.1006102.s007.xlsx-Tab_2-2000-2015_QIAGEN_All_rights_reserved
Genes (298): REV1 UPF2 MARCHF6 F7 S100A9 MYC CTNNB1 TP53 BMP7 TGFA PDPK1 TRPM2 NEUROG1 TGFB1 IFNG IRAK4 IL18 SMARCA4 IL18RAP CCL5 TNIP3 SIRT6 UGDH SP3 PTGER2 GPR32 FCER1G BUD23 F3 XIAP TNFSF9 COL17A1 TICAM1 LILRA2 IL12B VCP PRKACA CD74 PTHLH ITGB3 ACTG1 PIK3CD KCNMA1 HSPB8 FOSL2 ATG7 CEBPB PTGER4 CKS1B PIK3R1 MIF HDAC4 TNFRSF18 STK40 TIRAP FCER2 CTBP1 OLR1 LY6E TP63 ZBTB7A PADI2 SPHK1 TSC22D1 IFNL1 REL OTUD7B PELI2 TBK1 PITX1 LIMA1 PHB2 EGF MAPKAPK2 HBB BMX BIRC2 BMP10 CYSLTR2 GDF2 DHX9 P2RY6 TLR7 PARK7 CREBBP DGKH TLR5 STAT5A CD300LF MED1 TNFRSF12A RIPK1 IRAK2 LILRB1 MITF SYVN1 TRIM38 STAT3 MYOC ADORA2B BCAS2 SF1 NANOG GFPT1 SYK PLA2G4A MNT IL10 PDX1 HSF2 ZBTB17 CIP2A FHL2 BIRC3 LPAR3 ITGAX HTR2B TPSD1 BSG MXI1 CBFA2T3 LNX2 PYCARD FBN1 HNF4A TMEM9B MED12 OSCAR PHB1 EGLN2 IL1A DUOX1 HLX F2RL1 HDAC1 FLII HSPD1 DACH1 TNFSF12 MEFV S100A6 H1-3 FOSB CCNT1 TLR6 ONECUT1 TNFRSF25 IRF9 SENP6 BTK TREM1 PSMB1 BGN FSTL3 THRAP3 MMP8 PPARG MAP3K8 LPA ZNF652 HSPB6 SSRP1 EHMT2 NFYA TFRC CD300C NOD1 SENP5 E2F5 ERBB2 PGF HSPB2 ELF4 TRIM29 DICER1 KLF6 DDIT3 SBDS TGM2 FLI1 P2RY2 GPBAR1 EZH2 MAX FOS PTAFR DYRK1B CLU DAPK1 ADAM17 HOXA13 NAA30 IL11 TANK CREB1 NOD2 PIP5K1A HDAC5 PF4 MYOCD DNMT1 FOXO1 RARG GNA15 BCL10 ALB HOXB9 ELANE SIAH2 HIC1 SP1 PRKN BCL3 IL13 TLR3 GNA13 EP300 SENP7 TNFAIP3 FFAR4 CBX7 NFKB1 TNFSF15 MAP3K3 GNA14 TERT SUZ12 C1QBP IKBKG TNF WWTR1 FOXL2 NKRF ZNF217 IL1RN C5 ITGAM TNFRSF10B FABP5 HS6ST1 HNRNPA2B1 TP73 LPAR2 SAA1 CBX5 IL1R2 DEK SUV39H1 SOX9 ESR1 CCL21 LPAR1 CXCL8 IL33R MAP3K11 PDLIM2 MAPK1 ENTPD1 KSR2 HDAC9 FAS TRAF6 KLF9 PTGER1 BMPR2 NLRP12 PRL HSPB3 IL25 FOXO3 MAP3K10 PPRC1 RXRA FOSL1 CD82 S100A7 HS6ST2 FPR2 PLA2G2A SPINT2 VDR NFIX IL36B EIF2AK2 TLR2 IFNA2 TLR9 ERN1 CUZD1 PRTN3 SCD CEBPA DUSP1 AFAP1L2 DNAJA3 IL1R1 SUPT16H FASN

Column: ppat.1006102.s008.xlsx-Tab_2-2000-2015_QIAGEN_All_rights_reserved
Caption: as a control. Lm infection altered expression of hundreds of genes in luciferase-expressing cells (**S4 Table**)  Related to Fig 4.Tab 1 Differential gene expression between STAT1-deficient fibroblasts transduced with lentivirus expressing Fluc, uninfected or infected with Lm. Tab 2 Upstream regulators identified by Ingenuity Pathway Analysis for genes, regulated by Lm infection.(XLSX)  Click here for additional data file
Genes (317): TFPI CCND1 GFAP RBMX DGKH SYVN1 MIF DYRK1A GFPT1 NR3C1 LPAR1 AFAP1L2 H1-3 EIF2AK2 PRKCD TNFRSF10B STAT3 NOX5 MYADM CCL21 API5 IL17F SCD PPRC1 FAS NFATC3 PTGS2 PSMD10 SATB1 PRDX1 SENP5 CDKN2C HOXB13 UBE2D1 CCNT1 FOXL2 SCGB1A1 PPP2R5C GEMIN7 PSIP1 COL18A1 ADIPOR2 HSPB6 SYK RARA PPARG CDK9 SLC52A1 HEXIM1 EED BIRC2 NCOR2 MMP2 PITX1 S100A6 MBD3 IL1A TP63 TP73 SF1 WNT5A S100A7 PLAA CDC27 CDH1 TAF4B BMX VENTX S100A8 GPBP1 OSCAR DAPK1 CDK4 MTF1 TERT FOSL1 KRAS LPAR5 GABPA SUPT16H PARD6A VEGFA ENTPD1 EGFR ATF4 TLE1 AZGP1 FZR1 MACROH2A1 BSG CBLC SLC39A13 HMGA1 LPA OTUD7B KRT10 E2F5 NRG1 CAPNS1 IL17A EEF2K KCNMA1 PTAFR SLC2A1 CCL2 UXT HSPB2 FOXD3 IL25 RTKN TGM2 SNIP1 EIF4E ELANE SPP1 EGLN2 LARP1 RIPK1 SAA1 EP300 FAT1 CD83 LY6E MYOC RABL6 BGN PRKCI PDCD4 SMAD1 INHBC BPI SMARCA4 UPF2 BMAL1 JUN ERG NUPR1 NRIP1 TNFRSF1A FFAR4 MZF1 PF4 BCL3 SLPI MCAM TGFA ACSL4 ETV5 TP53 TNF PKM SIRT6 ARHGDIB CDC20 CHUK CARD8 ADIPOQ NCOR1 ALYREF IKBKG ITGAV NOD2 TLR7 RLIM SNX1 HDAC3 HOXB9 ATM CXCR4 E2F4 CDKN1A TAL1 CDK2 SELPLG ESR1 KLF9 TNFRSF12A SMAD3 E2F1 FXYD5 YBX1 FOS FANCC LPAR3 ERBB2 TCF7L1 FASN MED21 TGFBR2 MAPK1 BMP7 XIAP PRC1 MAPK9 FPR2 SRC CDH5 CCL5 INHBA PYCARD HDAC1 AREG STK17A NPM1 YAP1 STK40 HSPB8 PGR SPI1 CXCL12 HBB TNFRSF18 VRK2 OCLN PRTN3 IL18RAP SMAD2 BRD2 LPAR2 HSPB3 JAK1 CALCOCO1 CEBPA CLDN7 MECP2 HS6ST2 BAD PRKD1 IKBKE HIC1 ITGB3 TRAF2 PRR13 HIF1A S100A14 F2 NOTCH3 PARK7 KLF6 SSRP1 SND1 RASGRF1 THRAP3 MAPK8 NAMPT MYD88 FOXO1 CD24 PLAC1 ACVR2A PPARD EGF PTTG1 HMOX1 SENP6 PGF IKBKB TOB2 SENP7 PIN1 SIM2 TGFB1I1 TBP AHR TNFSF12 SIGLEC9 DICER1 MED7 RPSA TREM1 IL33R ELK1 NEUROG1 MAPKAPK2 RGCC PELI2 GDF2 MAP3K3 MMP9 LTB4R2 ADTRP VCAM1 TNFSF10 HS6ST1 SKIL NFKBIA LSM10 TNFRSF25 IL6 E2F8 DUOX1 IRF3 BTG1 REL TRIM38 PLA2G4A PHLDA1 HGF IL1B BIRC3 BRAF RELA ELF1 TGFB1 TPSD1 CLU DUSP1 KSR2 SIGLEC7 BMP10 MAPK3 F7 MAP3K10 CTBP1 PTGER1 KDM5B SRRM4

Column: ppat.1006102.s008.xlsx-Tab_3-gene
Genes (902): NUDT4B FADS2 ZNF697 SOX4 DAB2 CYP24A1 ALS2CL KLF9 TNC H2BC26 RPS25 SLC35A2 CCNG2 LYNX1 GFPT1 PRSS23 CLMP MTFP1 ZNF782 LRATD2 NHERF1 YIPF3 HSPA6 DNER COL5A3 ZNF699 TGFBI H3C1 ARID5B CCL5 LZTS1 TBC1D9 C17orf67 YIF1A DPYSL3 NR4A3 PLEKHA1 IL33R MT1X SEC61G MFSD1 NOG JPH2 PLCD1 PDCD4 C3 ANPEP SMYD3 MAGED1 ARNT2 ABCA7 STARD8 FAM234B SRGN SH3GLB2 IRAK2 CORO2A OBSCN PPP1R26 LDLR TMEM245 PTPRF C6orf62 RAB1A HERPUD2 MYADM GATA2 KRT80 FAP ZDHHC23 ARHGAP28 SEC24D SERPINB2 MT1F PHF21A DBNDD1 GXYLT1 PTN SYTL5 PLEKHA7 TBPL1 MUC1 PRPS1 RNF44 MGAM DIO2 TLE4 HERC6 LOC728743 CXCL8 MIS18A PDE4C E2F8 TBX19 VANGL2 CHAC1 SCG2 NECTIN4 ZBTB18 ZBTB39 FOXO4 SLC4A4 MMP2 NR6A1 CNN1 PPP1R35 GPR137B HMOX1 FAT3 CRMP1 ODAPH CALHM2 DOCK4 TNFRSF10C TRIB1 SLC16A9 ID2 PRAP1 SPSB1 CEP15 IRF5 LUM MAP3K5 PPP2R2B CREB5 NFATC2 SERINC3 PDCD1LG2 SLIT3 FBXO48 BNIP3 FOSB CFAP58 PIK3IP1 CYRIA POPDC1 ZNF425 NCAPH2 TMEM263 PGRMC2 FHL2 MX2 PNRC1 OPCML KDM3A BDNF PREX1 SRPX CDK6 DSEL TMEM160 ZNF395 NEU1 TPGS1 DCLK2 RPS6KA5 SOCS1 GAS2L1 CLDN1 TRPC4 ZNF219 SIPA1L2 IGFBP4 LHX9 PCDH7 PLEKHG4B ST3GAL5 ITGB3 MYPN SMAD6 WDR37 GREM2 TMEM45A SCAND1 PRR16 EMP1 GBP3 NHERF2 LIPG RUNX2 OTUB2 IGF2R PRSS12 SERPINE2 AGPAT4 FMN2 LURAP1L CDC42EP3 PAX6 CASP4 BIRC3 KCNG1 PRAG1 WNT10B CEACAM1 IFIT3 CLCA2 BARX1 PIGA TNRC6A DCN COL4A5 MIA3 GPX1 ANKRD52 PPFIA4 PDGFRB GAD1 TFPI SLC39A10 VEGFA ANKRD46 MAGI1 PER1 ARL14 RASD2 CTXN1 IRAK4 ACVR2B IL6R FAIM2 ARID5A SNAI2 IL11 HERC4 MXD1 DCHS1 CPEB1 CXCL5 ABCD1 SAMD4A FBXO32 AFG1L HSPB1 MXI1 FAM217B GALC IL11RA MT2A MYLIP E2F2 LPAR5 PKIG KHDRBS3 SLC19A2 ZFP36L1 ZNF775 BLVRA SF3B6 TRIM22 LRRC15 ANKRD9 MYBL1 EIF2AK3 P4HA2 LAPTM5 CXCL16 TRIQK FGD4 HSPA1A GNAI1 TIGD2 FXYD6 KDM5B ARL4A DUSP5 MEX3B SERTAD1 STK32B GLS2 LY96 PRLR FLOT1 CASZ1 SCN9A CITED2 SPARC SELENOM ATP6V1C1 SSBP1 PMM2 SPTB RCN3 ZNF79 MAFB SLC67A2 HSPA1B CACNG4 LOX LRRC17 AR CHST11 EZR TOX2 BACH2 SQLE ETHE1 THSD1 LIMCH1 USF1 ZNF184 PRKAB2 CREBRF STING1 CDH24 EBF3 SLC25A4 AKAP5 ATP8B1 HACD4 SERPINE1 ZNF665 HHAT DNAJB5 RPS15A KIT IL7R ARL4C ANKZF1 CELSR2 TBCEL VCAM1 HOXC13 ABTB3 UROD MT1A SOD2 B3GNT5 GFPT2 PDE4D ABLIM3 MIGA1 OASL SLC17A5 BTG2 ATXN1 MCM5 KRT18 PLAG1 C5 EGR3 KLHL4 IVL LCE3D NDUFA12 FLOT2 NRBF2 HSPA4L JAG1 FABP5 TOX GDNF IER3 SETD7 CCDC85B CEMIP ANGPTL4 TMEM64 NXN AIF1L NDUFAB1 HDAC9 EDN1 KCNN4 MT1G SHROOM3 TRIM16 ATF3 MSC NXNL2 TRAF4 PDK1 GDF15 ACER2 AOPEP NIM1K DDB2 GALNT15 IRS2 CSGALNACT1 TMEM255A KCNE1 WIPI1 FAM117B SH3RF3 OLR1 STOM ALDH1L2 KRTAP2-3 SEMA3A HMGCS1 SLC4A11 ADAMTS1 NRN1 CPEB2 DTNA SLC6A15 HIPK2 RPL10 WSB1 HMGCR SYT14 OXTR CNNM1 PEX12 SEL1L3 SPATA18 HBP1 BTRC PLXNA3 PLXNA2 SLFN13 FOS CYCS ABI3BP FN3K ZNF418 PGM2L1 PIDD1 BDKRB2 MEST BCAM ABHD5 SCUBE3 LMNA TSPAN15 YOD1 TGFB2 CEBPB TMEM214 C9orf85 POP4 PKP3 DHCR7 RNF38 MYC FCRLA KIFC2 LOC728392 KLF2 TXNRD1 SLC12A7 ZNF462 NALF1 HK2 ADAM12 LONRF1 VXN MYLK TNFRSF9 SREK1IP1 ASNS ABCC9 CDH4 PHF7 NACA BMP4 MFSD6 CYFIP2 SMIM10 ERRFI1 EFHC1 SLC39A14 LAMA5 SIVA1 NFIB SELENOW SIK1 CDC42BPG EVA1C DZIP1L TMEM47 PIM1 GSN DDIT4 LGALS3BP IRF2 MAN2A1 PTX3 BCL6 CHRDL1 TMEM41A TXNIP UACA ATG14 SPRED2 FAS PAPPA ZNF652 NENF NDUFA7 MMP24 PPP2R5B NTF3 DICER1 EBF1 SGK1 JUP TAF13 SERP1 TNIP1 SLC2A13 PFKFB4 TM4SF1 KCNK3 PHLDB3 CDKN1A SMIM29 TFRC ATP1B2 ZC3H12A GRAMD2B CPEB4 TOR4A ZNF469 HAS2 DKK1 LZTS3 CES3 JUND LPAR1 FADS1 GASK1B KRT34 TBC1D8B COL11A1 MSMO1 ZNF678 ARMCX1 ADGRG6 AVL9 VKORC1 ZNF185 NR4A1 CRIP2 PPP1R3B FOXL1 CHD7 DISP1 MDM2 SMIM13 ZDHHC9 RPS26 TFPI2 VSTM4 PPM1K PDE4B OGFRL1 TGFBR2 KDM6B DUSP16 ETV1 IRF2BPL BNC2 TRIM56 LAMP5 MAP2 LIMA1 MRPL32 GNRH2 ARHGEF28 SULT4A1 SMAD1 TRNP1 SPRY4 SLC41A2 ZNF804A EFNA1 PPIF PLAGL1 RFC2 REEP2 TIMP3 DNAAF2 MICA SH2D4A FAM111A NRXN3 NPAS1 SLC52A1 SEMA3B ARAP2 C3orf52 MT1B RGS4 MAP1LC3B2 LMAN1 GGH OSTM1 INPP5D KLF5 MAST4 DHCR24 ZBTB34 ANKRD1 GBP1 FAM114A1 MME EHBP1L1 CCDC85A PTPRR BHLHE40 ODAD3 AK4 HOXB9 EDNRA CTHRC1 FOXS1 TNFSF18 TOMM6 IRS1 ARSI SMIM3 RTL3 FUT1 NPPB MCM6 HACD1 TM7SF2 SSH3 CCDC74B MAPK6 DHRS3 DNAJB9 SRPX2 KIRREL3 OSBP2 EPHA5 RPS24 FAM8A1 CCN4 TRHDE BEGAIN TRABD2A CACNA2D1 TCP11L2 SCGB2B2 DCBLD2 AVPI1 EPHA2 H2AC11 CDKN2B PTGFRN FDXR FDFT1 KLHL36 F2RL1 FOXC2 ACKR3 LGR5 MT1M RAB11FIP5 SRPRB GSC MGARP SLC29A2 COL9A2 STEAP1 TET3 S100A6 SH3GL3 ITGB8 SH3BP1 TAFA5 EMID1 SELENBP1 TPRG1L SARDH NTRK3 CHRM2 KREMEN2 KLHL30 SDHAF3 CYP1A1 CALB2 TRIM9 PDE3A LMBR1L MN1 FST SPAG4 DAB1 ISG20 LCOR PRDM8 KLHL24 NGFR GADD45A EGR2 PLEKHH3 GABARAPL1 LPIN1 TPRKB RNF144A JARID2 RCAN1 CMBL ANKRD30B ANTKMT NID2 GLIS3 POU2F1 NUDT7 PCDH18 SC5D COL13A1 DRAXIN BOK TLR4 GAL3ST4 FAM111B KLHL21 KPNA5 ABLIM1 INSIG1 PADI3 C1QTNF2 NQO1 GALNT5 TIPE3 WDR76 RASEF VGLL3 HEMK2 D2HGDH CGA F3 CYP51A1 ZNF267 CEBPD RALA MT1E PABPC1L NDRG1 CHST2 ZNF740 RASGRP1 PRICKLE2 CLDN12 ARHGAP23 SCARF2 TM6SF1 ITGBL1 AGPAT2 SAC3D1 GREM1 CDH18 RASSF2 PTPRN REEP4 IL1B CD248 MAMDC2 CFAP300 KIAA0825 PEG10 TXNL1 IRX5 TRIM14 RPS15 SAMD1 CAMK2N1 PLAGL2 LMCD1 E2F1 CCL2 LGALS2 EME2 RDH11 TNFRSF14 SLC29A3 TWIST1 BCL2L2-PABPN1 GPR37 CRYL1 INSR SYCE3 FAM3C PIAS4 LRIG1 UBN2 MIX23 MAP3K14 INSYN2B CLN8 SAT1 FHL1 CADM4 PHLDA1 SEMA7A EGR1 RHOD TNFAIP2 TUBA1A ENOX2 VWCE ERO1A AMMECR1 PRRX2 NEIL1 SEC31B MED7 NRP2 CCN1 ADAMTS16 NR3C1 PLAT CAMK2A CLIP4 SLC39A6 ENPP2 FAM222A ARHGAP29 ELFN2 HBEGF TNFAIP6 PDGFRA GALK1 IFI44 LRIG3 SCD TENM2 GSTM2 SLC25A45 SNAI1 SEC61B MTHFD2 RIPOR2 DCP2 TANC2 EPS8L2 AMPD3 FN1 UPK3B NUP210 TINCR PTGS2 TSPAN13 MALL WASHC1 SPIN4 IL1RAP SIM1 TBC1D2 PMEPA1 FAT4 NES ANOS1 INPP1 FOXK1 GCSAM VLDLR RAMP1 WNT5A GID4 PRRX1 YPEL2 CASP1 TMEM154 MINAR1 MMP3 AJM1 EPHB1 TIPARP LCE2A GABRE ARC CHIC1 KANK3 KBTBD8 DENND2A NPY ZC3HAV1L ATP13A3 SDSL INHBA ID4 ROR1 RORA NFKBIA TOR3A ICOSLG GCLM CKB AMIGO2 LMO7 HEY1 DUSP10 APLP1 LHFPL2 TET2 TP53I3 SSTR1 EFR3B SREBF2 PGF RAC3 SLC22A3 POLR1C APCDD1 PLOD2 NREP
